Source: Rummagene, which extracts columns of genes from supplementary tables. Genes are given as human symbols even where the study used another organism, and not in the table's order.

Genes (23): CD27, CD300LG, EDA2R, EPHA2, EPHB4, FAS, HAVCR1, LAYN, LTBR, PILRA, RELT, TNFRSF10A, TNFRSF10B, TNFRSF11A, TNFRSF12A, TNFRSF14, TNFRSF19, TNFRSF1A, TNFRSF1B, TNFRSF21, TNFRSF4, TNFRSF6B, VSIG4
Column: jciinsight-9-178373-s266.pdf-0-Unnamed_2

Genes (329): ABL1, ACAN, ACE2, ACVRL1, ADM, AGRP, ALCAM, AMBP, ANGPTL4, ANXA1, APP, AREG, ARSA, AXL, AZU1, B4GALT1, B4GAT1, BCAM, BCAN, BLVRB, BOC, BST1, CA2, CA5A, CA6, CA9, CADM3, CCL15, CCL16, CCL17, CCL21, CCL24, CCL3, CCN1, CD109, CD160, CD163, CD177, CD200, CD200R1, CD207, CD209, CD27, CD300LG, CD38, CD4, CD48, CD58, CD69, CD70, CD74, CD84, CD93, CD99L2, CDH3, CDH5, CDH6, CDKN1A, CDON, CEACAM1, CEACAM5, CEACAM8, CGA, CHI3L1, CHIT1, CLEC10A, CLEC11A, CLEC14A, CLEC1B, CNTN1, CNTN4, CNTN5, COCH, COL1A1, COLEC12, CPA1, CPA2, CPB1, CPE, CPM, CRELD2, CRHBP, CRIM1, CRNN, CRTAM, CST6, CSTB, CTRC, CTSC, CTSD, CTSF, CTSL, CTSS, CTSV, CTSZ, CXCL1, CXCL13, CXCL16, DAG1, DCN, DDR1, DECR1, DKK3, DLL1, DRAXIN, DSC2, EDA2R, EFNA4, EGF, EGFR, EPHA2, EPHB4, EPHB6, ERBB2, ERBB3, ERBB4, ESAM, EZR, FABP2, FABP4, FADD, FAS, FASLG, FCER2, FCRL5, FCRLB, FLRT2, FSTL3, FUCA1, FURIN, GDNF, GLO1, GPC1, GPNMB, GRN, GUSB, GZMA, GZMB, GZMH, HAGH, HAO1, HAVCR1, HAVCR2, HGF, HSPG2, HTRA2, ICOSLG, IDUA, IGF1R, IGF2R, IKBKG, IL13RA1, IL16, IL18, IL36R, INHBC, ITGA5, ITGAV, ITGB1, ITGB1BP2, ITGB2, ITGB5, KLK11, KLK13, KLK6, KYNU, LAIR1, LAMA4, LAT, LAYN, LEP, LGMN, LPL, LTBR, LXN, LY9, LYN, LYPD3, MANF, MARCO, MATN2, MATN3, MB, MDGA1, MEPE, MERTK, MESD, MFGE8, MIA, MIF, MMP12, MMP7, MPO, MSLN, MSMB, MSR1, MYOC, NAAA, NBL1, NCAN, NECTIN4, NID2, NMNAT1, NPPB, NRP2, NTRK2, NTRK3, NUDT5, OMD, P4HB, PAMR1, PAPPA, PARK7, PCSK9, PDGFRB, PEAR1, PEBP1, PGF, PGLYRP1, PI3, PILRA, PLA2G4A, PLXNB1, PLXNB3, PODXL, PON3, PPIB, PPY, PRELP, PRSS27, PRSS8, PRTG, PRTN3, PTPN6, PTPRF, PTX3, PVR, RARRES2, RELT, REN, RET, RETN, RGMA, RGMB, ROBO1, ROBO2, RSPO1, RSPO3, S100A11, S100A4, SCAMP3, SCARA5, SCARB2, SCARF1, SCARF2, SCGB3A1, SCGB3A2, SDC1, SELE, SELP, SEMA7A, SERPINA12, SEZ6L, SIGLEC1, SIRPB1, SLAMF7, SMOC2, SMPD1, SNAP29, SOD2, SORT1, SPARC, SPINK1, SPINK5, SPINT1, SPINT2, SPOCK1, SPON1, SPON2, SPP1, SRC, STIP1, STK4, TCL1A, TEK, TF, TFF3, TFPI, TGFBR2, TGM2, THBS2, THPO, TIMP4, TLR3, TMPRSS5, TMSB10, TNFRSF10A, TNFRSF10B, TNFRSF10C, TNFRSF11A, TNFRSF11B, TNFRSF12A, TNFRSF13B, TNFRSF14, TNFRSF19, TNFRSF1A, TNFRSF1B, TNFRSF21, TNFRSF4, TNFRSF6B, TNFSF10, TNFSF13, TNFSF13B, TPP1, TUBGCP5, TXLNA, UNC5C, VEGFA, VEGFD, VIM, VSIG2, VSIG4, VWC2, WFDC2, WFIKKN1, WFIKKN2, XCL1, XG, XPNPEP2
Column: jciinsight-9-178373-s267.xlsx-Fig_2AB-Gene

Genes (32): AMBP, CD300LG, CD99L2, CDH3, COLEC12, CRELD2, CTSZ, DLL1, DSC2, EFNA4, EPHA2, EPHB4, ESAM, FOLR1, FSTL3, HAVCR1, HSPG2, IL18BP, IL1R1, KLK11, LAYN, NECTIN4, PGF, PI3, PILRA, SCARB2, TFF3, TGFBR2, TNFRSF21, TNFRSF4, VSIG4, WFDC2
Column: jciinsight-9-178373-s267.xlsx-Fig_5A-Gene; jciinsight-9-178373-s267.xlsx-Fig_5C-Protein_name

Genes (39): AMBP, CD27, CD300LG, CD99L2, CDH3, COLEC12, CRELD2, CTSZ, DLL1, DSC2, EDA2R, EFNA4, EPHA2, EPHB4, ESAM, FAS, FSTL3, HAVCR1, HSPG2, KLK11, LAYN, LTBR, NECTIN4, PGF, PI3, PILRA, RELT, SCARB2, TFF3, TNFRSF10A, TNFRSF11A, TNFRSF12A, TNFRSF14, TNFRSF19, TNFRSF21, TNFRSF4, TNFRSF6B, VSIG4, WFDC2
Column: jciinsight-9-178373-s267.xlsx-Fig_5C-Olink_protein

Genes (18): CD99L2, DSC2, EPHA2, FAS, FSTL3, HAVCR1, HSPG2, IL1R1, LTBR, SCARB2, TGFBR2, TNFRSF10A, TNFRSF10B, TNFRSF12A, TNFRSF14, TNFRSF19, TNFRSF1A, TNFRSF21
Column: jciinsight-9-178373-s267.xlsx-Fig_6B-Gene; jciinsight-9-178373-s267.xlsx-Fig_6B-New_proteins_46

Genes (17): CD99L2, DSC2, EPHA2, FAS, FSTL3, HAVCR1, HSPG2, IL1R1, LTBR, SCARB2, TGFBR2, TNFRSF10A, TNFRSF10B, TNFRSF12A, TNFRSF19, TNFRSF1A, TNFRSF21
Column: jciinsight-9-178373-s267.xlsx-Fig_6B-ensemble_gene_ID

Genes (26): AMBP, CD300LG, CD99L2, CDH3, COLEC12, CRELD2, CTSZ, DLL1, DSC2, EFNA4, EPHA2, ESAM, FOLR1, FSTL3, HAVCR1, HSPG2, IL18BP, IL1R1, LAYN, PGF, PILRA, SCARB2, TFF3, TGFBR2, VSIG4, WFDC2
Column: jciinsight-9-178373-s267.xlsx-Fig_6C-Gene; jciinsight-9-178373-s267.xlsx-Fig_6C-Name_2; jciinsight-9-178373-s267.xlsx-Fig_6D-Gene; jciinsight-9-178373-s267.xlsx-Fig_6D-Name_2

Genes (43): AMBP, CD27, CD300LG, CD99L2, CDH3, COLEC12, CRELD2, CTSZ, DLL1, DSC2, EDA2R, EFNA4, EPHA2, EPHB4, ESAM, FAS, FOLR1, FSTL3, HAVCR1, HSPG2, IL1R1, LAYN, LTBR, NECTIN4, PGF, PILRA, RELT, SCARB2, TFF3, TGFBR2, TNFRSF10A, TNFRSF10B, TNFRSF11A, TNFRSF12A, TNFRSF14, TNFRSF19, TNFRSF1A, TNFRSF1B, TNFRSF21, TNFRSF4, TNFRSF6B, VSIG4, WFDC2
Column: jciinsight-9-178373-s267.xlsx-Fig_6C-New_proteins_46; jciinsight-9-178373-s267.xlsx-Fig_6D-New_proteins_46

Genes (42): AMBP, CD27, CD300LG, CD99L2, CDH3, COLEC12, CRELD2, CTSZ, DSC2, EDA2R, EFNA4, EPHA2, EPHB4, ESAM, FAS, FOLR1, FSTL3, HAVCR1, HSPG2, IL18BP, IL1R1, LAYN, LTBR, NECTIN4, PGF, PILRA, RELT, SCARB2, TFF3, TGFBR2, TNFRSF10A, TNFRSF10B, TNFRSF11A, TNFRSF12A, TNFRSF19, TNFRSF1A, TNFRSF1B, TNFRSF21, TNFRSF4, TNFRSF6B, VSIG4, WFDC2
Column: jciinsight-9-178373-s267.xlsx-Fig_6C-ensemble_gene_ID; jciinsight-9-178373-s267.xlsx-Fig_6D-ensemble_gene_ID

Genes (44): AMBP, CD27, CD300LG, CD99L2, CDH3, COLEC12, CRELD2, CTSZ, DLL1, DSC2, EDA2R, EFNA4, EPHA2, EPHB4, ESAM, FAS, FOLR1, FSTL3, HAVCR1, HSPG2, IL18BP, IL1R1, LAYN, LTBR, NECTIN4, PGF, PILRA, RELT, SCARB2, TFF3, TGFBR2, TNFRSF10A, TNFRSF10B, TNFRSF11A, TNFRSF12A, TNFRSF14, TNFRSF19, TNFRSF1A, TNFRSF1B, TNFRSF21, TNFRSF4, TNFRSF6B, VSIG4, WFDC2
Column: jciinsight-9-178373-s267.xlsx-SFig_S1A-label; jciinsight-9-178373-s267.xlsx-SFig_S1B-gene; jciinsight-9-178373-s267.xlsx-SFig_S1B-label

Genes (16): CDH3, CRELD2, CTSZ, EPHA2, FOLR1, HAVCR1, HSPG2, IL1R1, LAYN, TNFRSF10A, TNFRSF10B, TNFRSF12A, TNFRSF14, TNFRSF19, TNFRSF21, WFDC2
Column: jciinsight-9-178373-s267.xlsx-SFig_S2-Gene; jciinsight-9-178373-s267.xlsx-SFig_S2-New_proteins_46; jciinsight-9-178373-s267.xlsx-SFig_S2-label

Genes (10): CDH3, CRELD2, CTSZ, EPHA2, FOLR1, HAVCR1, HSPG2, IL1R1, LAYN, WFDC2
Column: jciinsight-9-178373-s267.xlsx-SFig_S2-Name_2_x; jciinsight-9-178373-s267.xlsx-SFig_S2-Name_2_y

Genes (15): CDH3, CRELD2, CTSZ, EPHA2, FOLR1, HAVCR1, HSPG2, IL1R1, LAYN, TNFRSF10A, TNFRSF10B, TNFRSF12A, TNFRSF19, TNFRSF21, WFDC2
Column: jciinsight-9-178373-s267.xlsx-SFig_S2-ensemble_gene_ID

Paper: PMC11529980
